Source: Rummagene, which extracts columns of genes from supplementary tables. Genes are given as human symbols even where the study used another organism, and not in the table's order.

Genes (20): MX2, IFITM1, IDO1, LAMP3, IFIT2, MX1, OAS1, IFI6, RSAD2, OAS2, CFH, GBP4, OASL, IFIT3, KRT23, CEACAM6, ZBP1, IFIT1, ISG15, WFDC2
Column: ijms-22-06303.nxml--Gene_Symbol
Caption: in Table 2. The top 20 upregulated genes in ITGB6-ko cells are shown in **Table 3**  Top 20 upregulated genes in ITGB6-knockout cholangiocarcinoma (HuCCT1) cell lineIDO1IFI6CEACAM6RSAD2LAMP3MX2MX1OAS2OASLIFITM1ISG15GBP4IFIT3ZBP1OAS1WFDC2CFHIFIT1KRT23IFIT2

Paper: PMC8231266
